Paper: PMC12027173
Source: Rummagene, which extracts columns of genes from supplementary tables. Genes are given as human symbols even where the study used another organism, and not in the table's order.

Column: genes-16-00403.nxml-Table_2-Gene
Genes (23): BDNF, DBH, OPRD1, CYP2B6, CYP2D6, OPRK1, DRD2, ABCB1, ARRB2, GABRB2, TPH2, KCNJ6, ADRA1A, OPRM1, MYOCD, GATA4, GABBR1, DRD4, NECTIN4, SLC6A4, ANKK1, GRM6, GRIK1
